Paper: PMC3070774
Gene lists read by software from the paper's tables and supplementary files (Rummagene). Names were converted to human gene symbols, whatever the organism studied; row order is not kept.

Column: v1.xml-Table_2-Gene_Symbol
Genes (11): RBP4, ADIPOQ, GPD1, ADH1B, RAB23, ANK2, NTRK2, PLIN1, TOP2A, MMP14, PTK7
